Paper: PMC11084792
Gene lists read by software from the paper's tables and supplementary files (Rummagene). Names were converted to human gene symbols, whatever the organism studied; row order is not kept.

Column: ijms-25-04740.nxml-Table_4-Gene_Symbol
Genes (20): APCS APOA2 APOC3 APOD APOE B2M F12 FN1 GSN KLKB1 KNG1 LCAT PCLO PGLYRP2 QSOX1 RBP4 SERPINF1 SERPINF2 THBS1 VTN
